Source: Rummagene, which extracts columns of genes from supplementary tables. Genes are given as human symbols even where the study used another organism, and not in the table's order.

Genes (16): RPAP3 ATRIP TTI2 GNB1L TRRAP RUVBL1 RAD50 PRKDC RUVBL2 SMG1 PIH1D1 TELO2 TTI1 MRE11 ATR ATM
Column: ijms-24-08268.nxml--Human
Caption: and fission yeast [39] and the genome-wide RNAi screen in mammalian cells [40] (see **Table 1**)  Conserved proteins and complexes in eukaryotes. Conserved proteins or complexes are colored in groups. Undefined or unidentified proteins are indicated by question marksTELO2TTI1TTI2HSP90α/HSP90βRUVBL1RUVBL2RPAP3PIH1D1GNB1LATRATMDNA-PKcsmTORSMG1TRRAPATRIPMRE11RAD50NBS1KU70/80

Paper: PMC10178989
